Paper: PMC6916655
Source: Rummagene, which extracts columns of genes from supplementary tables. Genes are given as human symbols even where the study used another organism, and not in the table's order.

Column: JBM-108-38.nxml--Case
Caption: intragroup variation of the weight, E‐modulus, and overall structural strength of the cubes were 1.**2**  Intragroup Variation of the Outcome Parameters in terms of Coefficient of Variation (CV%). The Weight of C4‐6 Samples was not Considered Because the Support Material was not Removed from These SamplesC1C2C3C4C5C6C7C8C9Avg.
Genes (7): C2, C3, C4A, C5, C6, C7, C9
